Gene lists read by software from the paper's tables and supplementary files (Rummagene). Names were converted to human gene symbols, whatever the organism studied; row order is not kept.

Genes (418): KIR2DL1, TDRD6, KLRC4, IGF2BP2, ST6GALNAC3, SFN, TNFAIP6, RTKN, S100B, ZC2HC1A, FOXP3, KLHL14, CTLA4, SEMA3G, CLEC4E, SLC45A3, CLDN1, IL23R, CD27, PSAT1, C1orf115, PGLYRP1, EPHB3, PPP1R14A, IL12RB2, PCDH1, INHBB, SLAMF7, MRC1, SERPINB2, PTPRB, FAM177B, DNASE1L3, MTARC1, OLR1, IDO1, KRT23, SPRY1, NRCAM, GSDME, GATM, SETBP1, PLEKHG7, GPR82, PIPOX, TCL1B, STK32B, ARHGEF10, GPC4, ADAMTS5, DBN1, SLC7A11, CD38, ZC3H12C, BEND4, SEMA4A, HKDC1, NCAM1, PLEKHG1, CHRNA10, ACP3, IGSF9B, IL2RA, ADM2, CA13, ENAH, PIANP, TIMP3, KCNG1, CLEC1A, LINGO2, PRCD, KLRD1, SIT1, MAP3K15, LGALS9B, PLXNB1, NECAB2, TSPAN13, SHOC1, BATF3, CAPN13, SEMA3B, PRSS57, ISM1, ANKRD33B, NLRP7, ANG, RAB33A, AMOTL1, COL13A1, TAS2R40, ESAM, CD248, L3MBTL4, ANK1, ADORA2A, PROSER2, ANKRD55, ALDH1A2, ADAM28, TKTL1, GBP6, SH2D1B, PROK2, TIE1, CATSPER1, FAM184A, MS4A1, ALOX15, SLC6A12, SARDH, GPR20, SOFU1, AKAP5, PROCR, TMEM169, GAL3ST4, GPR15, TIAM1, JAG1, NDFIP2, ZNF860, RAP1GAP, CD22, NETO1, LRRC43, CYSLTR1, CAMP, VMO1, MEOX1, YBX3, CD274, TMEM44, CD200R1, CXCL10, SOCS1, MRC2, CCR4, MSR1, PPM1L, AKR1C3, TGFA, KIRREL3, STAB1, TNFRSF11A, LIM2, TNFRSF4, UBD, EPS8, C3, ANKRD22, PAM, TMT1B, ADAMTS2, LGALSL, F8, DAB2IP, F5, TMEM37, RTKN2, RAMP1, PTGDR2, PTX3, EPHB1, PGBD5, ADTRP, IL31RA, IHO1, PDLIM1, MB21D2, SLC22A1, GPRC5B, CXCR2, TRIM47, MARCO, ZNF503, SSPN, MATK, GPR34, CLEC4D, CD40LG, COL19A1, TRIM36, SEMA3C, FGF13, OLFML2A, UGT8, DBNDD1, TNFRSF13C, KY, CD226, GUCY1A1, FCRL6, MAK, PKIB, EBF1, VPREB3, MMP12, FCER1A, ASAP2, LRRC32, H4C8, PKMYT1, KIT, LOXHD1, S1PR3, GZMK, SOAT2, WNT16, GPER1, DACT1, ISL2, GAS7, SDSL, PALLD, SLC1A3, CACFD1, CDH1, INPP4B, CD4, BTLA, MSC, RBPMS2, KEL, PAX5, CHN2, SEMA6B, IL6, FAM50B, TTC24, UBASH3A, FSTL3, ZNF683, DPYSL4, DAPK2, PTGER3, BMAL2, CD8B, CPNE2, RXFP2, CYP27B1, CNTNAP2, GEM, LRP12, PTPN13, MYOM2, KLRF1, RCAN2, CKB, CCL22, SPNS2, APBB2, CXCR5, ST6GALNAC1, CNR2, PLCB1, JSRP1, KLRK1, ABCB4, NUDT3, TIMM21, TMEM92, DTHD1, CNTNAP3, MCOLN2, DST, PID1, KLRC2, SIRPG, TLR7, HSD11B1, WWC2, TMEM45B, SPOCK1, WNT5B, RHOBTB3, MAOA, BOK, BNC2, KIR3DL1, RAB3IL1, BHLHE41, CCNA1, NT5DC2, TRPV4, STAP1, TSHZ2, GALNT14, ST8SIA6, SH3BGRL2, AXL, CTNNAL1, ADAMTS1, TREM2, SLC22A16, KCTD15, OSR2, TMEM119, TMEM52B, CCDC50, P2RX7, CD79B, CXCR1, KAZN, P2RY12, ANKUB1, CADM1, CCR5, FCRL1, REG4, ADORA3, OLFML2B, HLF, TRIM9, ROBO1, HOMER2, DIRAS1, HTR7, FCRLB, CHN1, NUPR1, GPR19, LCN10, SCN4A, TNFRSF18, KCNH2, CLDN7, BATF2, PTPRK, CLEC4F, HRH1, GRAP, RAB42, FAT4, MYCL, ICOS, HAMP, FBLN7, MROH5, NDN, CRTAM, NRG1, CD1C, LDB2, FBLN2, BLNK, OLFML3, SFRP5, FFAR3, ADGRA2, ASIC1, NKX3-1, PHGDH, TBC1D4, ARK2C, TMEM132D, CLEC18A, ZMAT4, TNIP3, HLA-DOA, NPM3, TNNT1, ACVRL1, BEND7, EPHA1, GRIK4, GDF15, IL32, INSC, DHRS3, CDHR1, VCAM1, EFHC2, NCR1, GPR153, FAAH2, COBLL1, SPEG, DKK3, SEMA5A, CHAC1, PRKAR2B, SLC4A10, AIG1, GIPR, SNCA, NME8, FLT4, NT5E, CXCL5, CORIN, CLEC6A, MCEMP1, VAV2, PSD3, ICA1, EPHB2, PLAAT3, VSIG2, LIX1, THEMIS, PCDH9, C1R, CCSER1, KLRC3, ALOX15B, SDS, LAG3, HTRA1, HS3ST1, TRAT1, EDN1, INHBA, CD8A, SCN3A, MLC1, CCL13
Column: 12859_2019_2994_MOESM1_ESM.xlsx-Coefficients_of_Immune_Cell_Cla-Table_S1_Coefficients_of_immune_cell_classifier_and_T_helper_cell_classifier
Caption: not adding non-informative genes (i.e., classifier noise). Consequently, we selected a lambda value of **1**  Table S1. Coefficients of immune cell classifier and T helper cell classifier. Coefficients of immune cell classifier were located in the first sheet and coefficients of T helper cells were located in the second sheet. (XLSX 102 kb)

Genes (51): JCHAIN, CEBPD, LY96, EVI5, NCS1, SGK1, TMPRSS6, ALPK1, ADA2, FUT7, KBTBD11, GAB2, DUSP6, INAVA, FHIT, ILK, FGFBP2, NAPSA, GPR157, AKAP12, COL6A3, GPR183, IL13, PIK3AP1, IL18RAP, FBLN5, PDE7B, CCL22, FOXP4, HOMER2, GRB7, LIMA1, NOG, STRIP2, RNF157, IL12RB2, CREB3L3, ADD2, ATP1B1, KRTCAP2, PLA2G2C, CCR9, SIGLEC12, GLT1D1, PMEPA1, TMEM229B, IFNG, TBX21, ITPRIPL2, FNBP1L, CTSL
Column: 12859_2019_2994_MOESM1_ESM.xlsx-Coefficients_of_T_Helper_Cell_C-Unnamed_0

Genes (29): CD40LG, ISM1, GPR15, SEMA5A, CD8A, TSHZ2, CCR4, ROBO1, CHN1, PIANP, FAAH2, CTLA4, HLF, ST6GALNAC1, IL2RA, DAB2IP, GPRC5B, ADTRP, CD8B, SARDH, KLRK1, FBLN7, SEMA3G, ANKRD55, RTKN2, DPYSL4, MB21D2, FOXP3, MEOX1
Column: 12859_2019_2994_MOESM3_ESM.xlsx-Sheet_1-Unnamed_1
Caption: within transcriptomic profiles of bulk tissue samples using deconvolution methods, called in silico cytometry [**3**]  Table S3. Genes in developed gene signature for immune and T helper cells. Yellow boxes show genes with negative impact in possibility of being related cell type. (XLSX 14 kb)

Genes (23): SH3BGRL2, SFRP5, REG4, SOAT2, CD8B, DAB2IP, ROBO1, LAG3, CD8A, TTC24, THEMIS, FLT4, DKK3, CRTAM, KLRK1, CYSLTR1, CD248, RCAN2, VCAM1, NRCAM, ZNF683, SLC4A10, TNIP3
Column: 12859_2019_2994_MOESM3_ESM.xlsx-Sheet_1-Unnamed_2

Genes (17): MCOLN2, TRIM36, GIPR, CLEC4F, FCER1A, CDH1, FBLN2, EPHB3, DST, DNASE1L3, PTGDR2, EPS8, CCSER1, CKB, HTR7, P2RX7, GUCY1A1
Column: 12859_2019_2994_MOESM3_ESM.xlsx-Sheet_1-Unnamed_3

Genes (5): UBD, CYP27B1, IDO1, NUPR1, INHBA
Column: 12859_2019_2994_MOESM3_ESM.xlsx-Sheet_1-Unnamed_4

Genes (7): MAOA, CLDN1, HRH1, CCL13, ALOX15, MMP12, PKIB
Column: 12859_2019_2994_MOESM3_ESM.xlsx-Sheet_1-Unnamed_5

Genes (14): SLC1A3, SDS, TMEM52B, PKMYT1, PROCR, OLFML3, SDSL, RAB42, TMEM37, CXCL10, HTRA1, GPR34, ADORA3, TREM2
Column: 12859_2019_2994_MOESM3_ESM.xlsx-Sheet_1-Unnamed_6

Genes (26): CAPN13, CORIN, INSC, INHBB, NECAB2, KAZN, KRT23, TAS2R40, RAP1GAP, CAMP, SLC22A1, GBP6, ANKUB1, TMEM132D, EPHB1, FGF13, CNTNAP3, BEND7, SOFU1, KY, TRIM9, LGALSL, PGLYRP1, SHOC1, GALNT14, ISL2
Column: 12859_2019_2994_MOESM3_ESM.xlsx-Sheet_1-Unnamed_7

Genes (26): LINGO2, RTKN, ARK2C, COL13A1, RHOBTB3, BOK, ZMAT4, FAT4, BNC2, KLRF1, SH2D1B, LIM2, PCDH1, KIR3DL1, KIR2DL1, GRIK4, PRSS57, MYOM2, RBPMS2, AKR1C3, KLRC3, NLRP7, NCAM1, ADAMTS1, LDB2, LRRC43
Column: 12859_2019_2994_MOESM3_ESM.xlsx-Sheet_1-Unnamed_8

Genes (19): MYCL, IL31RA, GPER1, SLC22A16, TDRD6, TRPV4, PROSER2, MCEMP1, EPHB2, OSR2, STK32B, RXFP2, S1PR3, STAB1, PTX3, ADAMTS5, ALOX15B, VSIG2, SPOCK1
Column: 12859_2019_2994_MOESM3_ESM.xlsx-Sheet_1-Unnamed_9

Genes (26): FGFBP2, ADA2, STRIP2, IL13, TMPRSS6, ITPRIPL2, PLA2G2C, NOG, KRTCAP2, HOMER2, CCR9, LY96, CREB3L3, ATP1B1, CCL22, GPR157, INAVA, FUT7, GLT1D1, TMEM229B, EVI5, IL18RAP, NAPSA, FBLN5, FHIT, ILK
Column: 12859_2019_2994_MOESM3_ESM.xlsx-Sheet_1-Unnamed_10

Genes (9): ALPK1, SGK1, RNF157, GPR183, TBX21, IFNG, IL12RB2, FOXP4, ILK
Column: 12859_2019_2994_MOESM3_ESM.xlsx-Sheet_1-Unnamed_11

Genes (14): ITPRIPL2, HOMER2, CCL22, GAB2, KBTBD11, DUSP6, PDE7B, AKAP12, ADD2, IL13, PMEPA1, ALPK1, LIMA1, LY96
Column: 12859_2019_2994_MOESM3_ESM.xlsx-Sheet_1-Unnamed_12

Genes (12): ADD2, COL6A3, INAVA, STRIP2, JCHAIN, FUT7, RNF157, GPR157, PIK3AP1, NCS1, TBX21, KBTBD11
Column: 12859_2019_2994_MOESM3_ESM.xlsx-Sheet_1-Unnamed_13

Genes (18): CTSL, FUT7, SIGLEC12, CREB3L3, CEBPD, CCR9, NAPSA, INAVA, EVI5, GRB7, GLT1D1, JCHAIN, PIK3AP1, TMPRSS6, CCL22, FNBP1L, ATP1B1, PMEPA1
Column: 12859_2019_2994_MOESM3_ESM.xlsx-Sheet_1-Unnamed_14

Paper: PMC6704630
